Gene lists read by software from the paper's tables and supplementary files (Rummagene). Names were converted to human gene symbols, whatever the organism studied; row order is not kept.

Genes (72): COL1A1, CXCL17, CCL4, DDR1, SOX4, CCNG2, SCAI, AXIN2, SIRT3, RASSF5, RIGI, IL6R, SLC2A1, CDH1, FGFR2, PDGFA, TMEM182, ACOX1, FBXW7, PPP2R5A, TRAF6, COL10A1, LIMK1, IGF1R, AGK, LGALS3BP, CX3CL1, FOXP4, ZEB1, ARID2, TIMP3, LATS2, BIN1, YAP1, SEMA6A, HDAC9, SOX2, TRIM14, EIF4B, PTPN11, SMAD7, MET, HK2, TIMP2, RALBP1, TRIAP1, GRAP, MTMR3, UBE2B, CDC73, DKK1, TPT1, MMP2, CAMK2N1, NLRP3, SIX1, CD36, SOCS2, HOXA9, GFI1, DENND2D, NOX4, PRXL2A, PDCD7, FGF2, CYP3A5, CXCL12, CXCR4, GIT1, MTDH, NRP1, SNAI2
Column: ijms-22-02561.nxml--Target_Gene

Paper: PMC7961687
